Paper: PMC10065067
Source: Rummagene, which extracts columns of genes from supplementary tables. Genes are given as human symbols even where the study used another organism, and not in the table's order.

Column: jci-133-164413-s196.xlsx-Table_4-SYMBOL; jci-133-164413-s196.xlsx-Table_4-Gene; jci-133-164413-s196.xlsx-Table_4-HGNC_ID
Caption: Supplemental table 5
Genes (280): RGS3, TEC, PCM1, PHOX2B, ITGB4, POLH, ZEB2, PBX1, FAT3, ZCCHC8, SS18L1, MAP3K1, MAP3K7, ACTL9, BAZ1A, IRAK2, XIRP1, CDH13, PGR, DLC1, FLT1, MYD88, FEV, MUC16, CDK4, RLF, FAT1, MTA1, NKX2-3, ADAMTSL3, PCED1B, AKAP9, ANKHD1, TRIP11, ARID4A, HMGB1, KMT2C, STAT6, SH3BGRL2, INPP4B, CFAP20, BCL2L14, ARNT, SOX9, KTN1, HIP1, VCAN, PTPRJ, PKD1, EEF2K, GAB2, CDC25A, MAD2L1, MLH1, MKI67, KDM8, MECOM, PDGFRL, SPINK1, KRAS, CACNA1D, NCOR2, NTRK1, SCAF1, COL28A1, CFAP99, ABCB10, MYO5A, NUTM1, POU6F2, CYP2D6, SRXN1, ETNK1, BAALC, CTNND2, ARHGAP21, SH2B3, IL1B, CEACAM7, USP38, ERBB4, PSMD2, CNTN4, RSF1, MYH9, PREX1, PMS2, HDAC3, SETD2, SYDE1, CEBPE, TECTA, EBF1, FLT4, HSPG2, CSF1, SPARC, GRIN2A, RABGAP1L, BCL9, DTX2, HOXB8, WNK2, LRP1B, DMTF1, PPP2R1A, KDM6A, THBS2, KCNJ5, GALNS, EGFR, CELF2, SEMA3F, EIF3A, EZR, ZMIZ1, ARID1A, TNN, MIB2, DST, EGLN1, PREX2, FOXG1, PDCD4, TGFB2, MUC17, IGF2R, ERC2, KDM4C, PRKD1, ERCC6, ARHGEF2, NCOA3, OBSCN, ITGA1, USP15, DDR1, GGH, KEAP1, NNMT, BIRC6, FRYL, ELK3, TRPV1, PIM3, FURIN, E2F1, STEAP1, TTLL3, FES, GSE1, PLEK2, MLLT3, FOXO3, PDE4A, GUCY2C, HLA-G, NGFR, E2F4, CARD10, NCOA6, TYRP1, HNF1A, TOB2, WWC1, ENPP7, BMP4, EIF4EBP1, IGFBP2, AKAP12, KMT2A, PMEPA1, ZMYM3, RHBG, TIAM1, FBXO11, CUX1, MB21D2, POLG, CHD3, LEF1, TRIO, STARD3, OTOF, PBRM1, TFAP2C, CDH20, CHD9, DICER1, CLIP1, SORL1, CHD6, KRT73, GRM1, KPNB1, MCC, SOX10, AR, PTPRC, SH3PXD2A, AMER1, XRCC3, STK11, LATS2, PPM1E, TRPV6, ZNF521, YBX1, CLDN7, COL11A1, FAT4, HCK, OSBPL3, NET1, ZFYVE26, RNF43, PCDHB15, NF1, PDE11A, LFNG, CSPG4, HOXD13, DNAH9, TPR, MEF2C, GAK, CHRNB4, PDS5B, EPHB6, CCND3, ZDHHC18, CYP2A6, RNF213, ANK1, COL3A1, HSPA8, ROCK2, ARHGAP5, ROR2, SRSF6, ME3, PRDM2, NRXN2, FMNL1, USP1, CACNA1A, POLE, NOTCH3, ERGIC3, FLNA, CASP8AP2, PIK3CG, ZBTB33, KAT6B, MRC1, PER1, ATG2B, MCL1, NFATC3, ASTN2, NOTCH1, MCPH1, SEMA4B, PRKAB1, EPB41L3, MAP2K4, ZFHX3, MYBL1, ING2, AFF1, RECQL4, MUC5AC, ASCL1, IGSF8, RACK1, NRIP1, CNR2, CBX4, ERCC8, RNF111
